Source: Rummagene, which extracts columns of genes from supplementary tables. Genes are given as human symbols even where the study used another organism, and not in the table's order.

Genes (33): ANAPC5, AQR, ATL2, ATP2A2, AURKA, BIRC5, CDC23, DTL, ECT2, ISG20L2, MAGOH, MASTL, MRPL12, NUDC, POLR1A, POLR2B, PPIE, PRORP, PSMD13, PTPA, RABGGTB, RBX1, RIOK1, RPL32, SNRPE, TBC1D3, TBC1D3C, TFRC, TRNAU1AP, UQCRC1, WDR3, WDR33, WDR77
Column: 41467_2022_31927_MOESM10_ESM.xlsx-Figure3e-Unnamed_0

Genes (34): ANAPC5, AQR, ATL2, ATP2A2, AURKA, BIRC5, CDC23, DTL, ECT2, ISG20L2, MAGOH, MASTL, MRPL12, NUDC, POLR1A, POLR2B, PPIE, PRORP, PSMD13, PTPA, RABGGTB, RBX1, RIOK1, RPL32, SNRPE, TBC1D3, TBC1D3B, TBC1D3C, TFRC, TRNAU1AP, UQCRC1, WDR3, WDR33, WDR77
Column: 41467_2022_31927_MOESM10_ESM.xlsx-Figure_4b-Unnamed_0

Genes (37): ANAPC5, AQR, ATL2, ATP2A2, AURKA, BIRC5, CD99, CDC23, DTL, ECT2, ISG20L2, MAGOH, MASTL, MRPL12, NUDC, POLR1A, POLR2B, PPIE, PRORP, PSMD13, PTPA, RABGGTB, RBX1, RIOK1, RPL32, SNRPE, TBC1D3, TBC1D3B, TBC1D3C, TFRC, TRNAU1AP, UQCRC1, VAMP7, WDR3, WDR33, WDR77, ZBED1
Column: 41467_2022_31927_MOESM10_ESM.xlsx-Figure5a-Unnamed_0

Genes (109): ADSL, ANAPC5, AQR, ATL2, ATP2A2, ATP6V0C, AURKA, BIRC5, BUD31, CD99, CDC23, CLASRP, COG4, DDB1, DLST, DNM2, DOHH, DTL, ECT2, EEF2, ELL, EP300, ETF1, FBXO17, FIP1L1, GINS2, GTF3C1, HINFP, IARS1, INTS5, ISG20L2, LENG8, MAGOH, MASTL, MDN1, MED22, MED27, MFAP1, MRPL10, MRPL12, MRPL16, NARS2, NAT10, NCAPD2, NFS1, NUBP1, NUDC, NUP188, OGDH, PABPN1, PDCD11, POLE2, POLR1A, POLR1E, POLR2B, POLR3A, POLR3H, PPIE, PRORP, PRPF19, PSMC3, PSMD11, PSMD13, PSMD6, PTPA, RABGGTB, RAE1, RANGAP1, RARS2, RBX1, RFC2, RFC5, RIOK1, RPL18A, RPL27, RPL32, RPN1, RPS15A, RPS16, RPS19, RPS2, RUVBL1, SF1, SF3A1, SMC1A, SNRPD2, SNRPE, SON, SRSF3, SSRP1, SUPT6H, TFRC, THOC7, TNPO3, TRNAU1AP, TTI1, U2AF2, UBE2M, UBL5, UQCRC1, VAMP7, VPS25, WARS1, WDR3, WDR33, WDR77, ZBED1, ZC3H4, ZNF335
Column: 41467_2022_31927_MOESM10_ESM.xlsx-Figure_S4b-wes_Base_edit_on_target_CtoT_GtoA_precentage

Genes (124): ABCE1, ABL1, ADGRF1, AGMO, AK9, AMER1, AMPH, ANKRD11, ARFGEF3, ASCC3, ATM, BMP2K, CAMSAP3, CAND1, CATSPERT, CDKN2AIP, CEMIP2, CEP43, CFAP53, CNOT1, COG5, COL11A1, COP1, CPED1, CPSF1, CREBZF, DDX42, DENND6B, DIDO1, DNM2, DNMT1, DRAXIN, EIF2AK2, ESR2, EWSR1, FAM219B, FASN, FYB1, GPSM2, HNRNPF, INS, INSYN1, INTS5, ITPRID1, IWS1, JADE1, JAG1, KCP, KDM8, KIAA0825, KIRREL1, LRWD1, LTBP2, LYST, MAP3K19, MAP3K2, MCPH1, MED14, MMP12, MROH9, MSL1, MTCL1, MTERF3, NAT10, NCAPG, NCAPG2, NEMP1, NF2, NLRP2B, NOP56, OR2T11, OSBPL9, PATJ, PATZ1, PCNX3, PDK2, PIGK, PIKFYVE, PKD1L3, PLPPR3, PNISR, POLE, POLR3A, POU2AF1, PPM1G, PRKN, PTBP1, RAD54L2, RBMX, RFC5, RIC1, RIF1, RMDN2, RPN2, RRP15, SC5D, SDHC, SELENOT, SIK2, SLC15A3, SNIP1, SRRM1, SRRM2, SSBP4, STRIP2, SYNDIG1, TANGO6, TBC1D32, TEX44, TEX55, TLE5, TMEM184A, TNRC6C, TRAPPC14, TSPOAP1, TUBB8, TUT4, UBR5, UCHL5, UVSSA, XYLT2, YJU2B, ZNF592, ZPR1
Column: 41467_2022_31927_MOESM6_ESM.csv--Gene_refGene_A
Caption: Dataset 4

Genes (141): ADSL, ANAPC5, AQR, ATL2, ATP2A2, ATP6V0C, AURKA, BIRC5, BUD31, CD99, CDC23, CLASRP, CLP1, COG4, DCTN5, DDB1, DDX51, DLST, DNM2, DOHH, DTL, ECT2, EEF2, ELL, EP300, ETF1, FARS2, FBXO17, FIP1L1, GINS2, GTF3C1, HINFP, IARS1, INTS5, ISG20L2, LENG8, MAGOH, MASTL, MDN1, MED22, MED27, MFAP1, MRPL10, MRPL12, MRPL16, MRPL4, MTOR, NARS2, NAT10, NCAPD2, NFS1, NLGN4Y, NOP2, NSA2, NSL1, NUBP1, NUDC, NUP188, OGDH, ORC3, PABPN1, PDCD11, PGK1, POLE, POLE2, POLR1A, POLR1E, POLR2B, POLR3A, POLR3H, PPIE, PPIL2, PRELID1, PRORP, PRPF19, PSMC3, PSMD11, PSMD13, PSMD6, PTPA, RABGGTB, RAE1, RANGAP1, RARS2, RBMX, RBX1, RFC2, RFC3, RFC5, RIOK1, RPL18A, RPL27, RPL32, RPL7L1, RPN1, RPS15A, RPS16, RPS19, RPS2, RUVBL1, SAE1, SF1, SF3A1, SFPQ, SKI, SMC1A, SMC2, SMG6, SNRPD2, SNRPE, SON, SRSF3, SRY, SSRP1, SUPT6H, TBC1D3, TBC1D3B, TBC1D3C, TBC1D3F, TFRC, THOC7, TNPO3, TRNAU1AP, TSLIG1, TTI1, U2AF2, UBE2M, UBL5, UQCRC1, UTY, VAMP7, VPS25, VPS52, WARS1, WDR3, WDR33, WDR46, WDR77, ZBED1, ZC3H4, ZNF335
Column: 41467_2022_31927_MOESM3_ESM.xlsx-gene_name-gene; 41467_2022_31927_MOESM3_ESM.xlsx-Sheet1-gene_name
Caption: Dataset 1

Paper: PMC9345975
